Paper: PMC7210949
Gene lists read by software from the paper's tables and supplementary files (Rummagene). Names were converted to human gene symbols, whatever the organism studied; row order is not kept.

Column: 41467_2020_16147_MOESM7_ESM.xlsx-Total_crosslinks_unique-Protein1
Caption: a structural proteomics approach using chemical cross-linking coupled to mass spectrometric analyses (XL-MS) (Fig. **4**)  Supplementary Data 4
Genes (12): UBE2E1, SKP1, SUMO1, KRT36, SOD1, IGF2, NQO2, RPS27A, KRT9, UBE2C, GLUD1, ALB

Column: 41467_2020_16147_MOESM7_ESM.xlsx-Total_crosslinks_unique-Protein2
Caption: a structural proteomics approach using chemical cross-linking coupled to mass spectrometric analyses (XL-MS) (Fig. **4**)  Supplementary Data 4
Genes (13): ANXA5, EGF, SERPINC1, GLUD1, AMY1A, SOD1, GSN, MAPT, SKP1, ALB, KRT35, C5, KRT9

Column: 41467_2020_16147_MOESM6_ESM.xlsx-Total_crosslinks_unique-Protein1
Caption: coupled to mass spectrometric analyses (XL-MS) (Fig. 4a). We assembled ASK1·TIR1·AUX/IAA complexes containing either IAA7BM**3**  Supplementary Data 3
Genes (13): TNF, SOD1, HARS1, ALB, SKP1, CSN2, TF, KRT36, NEDD8, KRT9, NQO2, KRT82, IGF2

Column: 41467_2020_16147_MOESM6_ESM.xlsx-Total_crosslinks_unique-Protein2
Caption: coupled to mass spectrometric analyses (XL-MS) (Fig. 4a). We assembled ASK1·TIR1·AUX/IAA complexes containing either IAA7BM**3**  Supplementary Data 3
Genes (14): FABP3, KRT9, ALB, SKP1, TF, LTF, GSN, EGF, KRT32, KRT82, KRT36, BID, SOD1, KRT15
